Gene lists read by software from the paper's tables and supplementary files (Rummagene). Names were converted to human gene symbols, whatever the organism studied; row order is not kept.

Genes (5): ABCC1, HTATIP2, CTNNB1, ABCG2, ABCB1
Column: cddis2014424x10.doc-0-Gene_symbol
Caption: Click here for additional data file

Paper: PMC4237250
